Paper: PMC11704698
Source: Rummagene, which extracts columns of genes from supplementary tables. Genes are given as human symbols even where the study used another organism, and not in the table's order.

Column: ijmsv22p0341s2.xlsx-Table_S11-Supplementary_table_11_Genes_associated_with_gastric_cancer_risk_identified_through_summary-data-based_mendelian_randomization_analysis
Genes (483): SLC26A8 PRR14 ABHD11 VIT CDRT15 GSDMB ADK CCDC102B TSPAN16 AQP1 PUF60 SERPINB2 N4BP2L1 TMEM266 HEY1 C20orf204 EID1 MAPK3 ARPIN CCNE2 SNRPB KCNG2 IVNS1ABP ZNF718 SNTA1 LINGO3 TIMCC CA14 STK4 CYP4F3 BET1L KRR1 BRPF1 TNFRSF14 GP1BA RALGPS2 THEM6 GDPD3 DDOST CLEC1B NMRAL1 EDN1 SGK3 SAMD10 POLR1H RRP36 MLH1 RIBC2 DCUN1D4 MYH15 MRPS7 CPVL DRAP1 TMOD1 ACP3 RWDD2B SCARF1 INPP5J DCLRE1A ACTG2 CTRC DCBLD1 ZNF713 TRIM52 DERA SPMIP4 CDC42BPA CAMKK2 KIF5C GPN1 VAPA ALPK1 RRP1 AMDHD1 IKBKB SUMO3 SERPINE2 MVB12B MIF4GD FARSB NOD1 C2CD5 SLC39A11 ZDHHC13 VIPR2 CDO1 ORMDL3 ITGA1 TMEM135 UIMC1 APOBEC2 ZNF23 WDR81 ATG16L2 NBEAL2 PIP4P1 XRN1 PLCD4 SLC2A13 RRP15 TRPV1 HLA-DPA1 C6orf62 UBE2L3 SLC30A5 RAB29 SPATA18 IKZF3 CMTM7 IFT140 TMEM161B SLC4A1AP COLQ STK38 KLHL17 IRGM ADSL SPA17 HECTD4 CD164 MEAF6 CNGA1 SNUPN FOSL2 TFB2M RGS14 FBLN7 TJP2 KRTCAP3 TBX6 DLGAP1 SMG5 GNAS CAND2 POU2AF1 MINDY1 LYPD6B GNPDA2 STX6 SPACDR TESMIN TCAF2 SHROOM1 RRAGD FXYD7 APOBEC3A MED21 AGAP2 RLIG1 RAB3D SNW1 ZCRB1 PTPN23 PSMD7 CRIP2 KRT73 PEAK1 GORAB MFF SWSAP1 GPC2 IRAG2 TBC1D10B CASS4 PSRC1 NOTCH4 MMEL1 RNGTT PDGFA CCRL2 XKR9 SEMA6B BMP3 SNX17 STX1A ARRDC2 SACS MTA1 SRCAP NSFL1C HAUS8 ADGRA3 DNAI7 ME3 PLPPR2 GCNT4 RAD52 SNF8 PWP1 CCDC66 KCTD20 TMEM205 ESD TMEM79 RCCD1 KLHL2 PSMB8 B4GALT7 IFFO2 PDK4 ACTR2 SEMA3C GIMAP2 KAZN C16orf96 BAK1 TRMT61B CITED2 STRBP DOCK6 FUOM SLC52A3 CCDC12 LSM14B KLHL21 LRRK2 SNX30 RBM22 ZNF148 ATG101 FAM227B IL10RA PCBP3 C11orf58 JAZF1 PPM1G BTBD7 C14orf119 SH2D3A MCMBP LARGE1 TYW1 PPP1R35 C2CD4D CCDC6 BARD1 PAQR6 SETD6 SMU1 RNPS1 LPGAT1 BTN3A3 CSNK1A1L NUDT7 RPS6KB1 DUSP22 ITGA10 PFDN5 SELP OSBPL10 ZBTB17 IRAK2 MAN2C1 FAM193B LTBR CCR6 KRT2 SLC29A3 SWI5 MYOF ERAP2 TCN1 LRRC75B UMPS PILRB SRC LGALS9B TMPRSS3 PPAN XRCC6 NOM1 RDH10 SMC1B NAXD CSTB SCAP MSRA ETV7 NRBP2 IST1 COA1 CORO2B PHYHD1 POLB CYCS USP47 RNF41 ZDHHC6 FARS2 INTS13 NRBP1 LNX1 KRT72 BTN3A1 C18orf54 DENND3 NDUFA7 POLR2B LTA4H SCD ITPRID2 TECTA HID1 MAN2B2 MEIS1 GPI HECTD2 CAPN11 CARNMT1 NECTIN3 CENPU SPX HMOX2 TMEM9 SAPCD1 SEPTIN1 ACSL6 SPEN PUS3 ZCCHC14 PPP4C OVCH1 GAL3ST4 EXOG LRRC27 LRRC20 MGAM2 CNNM4 VPS33B EIF3G CPAMD8 NLRP12 PRDM4 CYP46A1 BLTP3B HHEX ARMC1 PAXBP1 BDP1 CCNE1 L2HGDH WNT6 MAP3K10 CDIP1 SPOUT1 CLASP2 NELFA PDK2 FGFR1OP2 EMB RPS12 SPG11 ANKFY1 SAXO6 R3HDM2 PNPLA8 ZNF496 SLC2A4RG CCDC159 TSPO2 PLOD2 ZNF3 KGD4 EDEM3 PTGDR2 LRP12 FBLN1 TREML1 CNBP SETD2 ATP5IF1 ABHD1 LRRFIP1 DEK TRIM41 PXK PARVA BTD PTPN9 LIMD1 LXN HDDC3 HAS3 CC2D2A PDGFRB EPOR DNAJC8 AP1AR TMEM200A SLC14A1 FNDC11 CDA STX10 MEPCE CHMP7 KRT74 PSMD4 CACNA1E KCTD21 LAIR2 PRSS1 GGA1 BAZ2B DPF2 MTHFD2 PDHB RPS18 GLIPR2 TTC34 GGCT TASOR ZZEF1 DNAH8 PDIA6 TNFRSF10C MBD6 YPEL3 ULK4 LY6G5C RPS3A CCDC116 RFX7 F2R BFSP2 AANAT NR4A1 TXNRD3 GPSM1 ENPP3 C4BPA MASTL CNOT9 RFWD3 INO80E RAD51AP1 NACAD AHNAK NUP85 HMG20A TNFRSF10B PRPF6 EAF1 ADAMTS2 GREM2 TNFSF10 ACTG1 GLMP VIL1 PCED1B CNOT1 CLSTN1 NADK2 GNRH1 BAZ1A BCL3 YWHAZ NR2C2 PDCD11 RIMBP3C ANGPTL6 RAB31 SMAD6 ELP6 CYSRT1 SH3BP1 SMYD4 C3orf38 ETFDH YBX3 ITGB7 TMED9 RNFT1 ZNF691 ERBB2 SORBS2 PYHIN1 TNFRSF8 ZCWPW1 PRKAB1 TRAM1 GGT1 TSC22D4 KRABD5

Column: ijmsv22p0341s2.xlsx-Table_S11-Unnamed_2
Genes (486): DRAP1 CMTM7 HECTD2 TRPV1 RBM22 C11orf58 CRIP2 RRP1 MAPK3 SCARF1 CNOT1 MMEL1 RIBC2 IVNS1ABP YPEL3 GNAS VIL1 STX1A APOBEC2 VIT MYOF EDEM3 POLB MAN2B2 DEK ZNF496 TBC1D10B OSBPL10 MEPCE TRMT61B RRP36 TMEM266 PDK4 LYPD6B ZNF718 CCR6 PRR14 KRT2 RPS12 STX10 ESD TCN1 SERPINE2 FARSB RPS18 STK38 XRCC6 NMRAL1 GDPD3 ZNF23 LRP12 KLHL21 ADGRA3 C20orf204 ATG101 SRC KAZN IST1 ITGB7 TNFSF10 DNAJC8 IKZF3 ZBTB17 MED21 NADK2 RNGTT DPF2 LRRC20 UMPS ITGA10 MVB12B DCBLD1 ADK SCD TSPAN16 PLOD2 PAXBP1 ORMDL3 RIMBP3C MCMBP NUP85 LRRC27 SNRPB PRPF6 RLIG1 NECTIN3 TMEM9 GP1BA SPMIP4 SAMD10 PCED1B SHROOM1 THEM6 YBX3 BCL3 SLC4A1AP TMEM161B ZNF595 TSC22D4 SLC14A1 MICAL2 BOP1 RALGPS2 NR4A1 MTHFD2 PSMB8 TSPO2 PHYHD1 GGCT CITED2 FBLN7 MBD6 TNFRSF14 NUDT7 MFF WDR81 BARD1 PTGDR2 SNX30 IFT140 SPX B4GALT7 ERBB2 PTPN23 PRKAB1 LAIR2 TJP2 KRR1 HECTD4 RGS14 ITPRID2 CCDC6 UBE2L3 GSDMB PPM1G RDH10 HID1 MLH1 CPVL GNRH1 SRCAP RRAGD DUSP22 CTRC SETD2 FAM227B ACSL6 VAPA SCAP CNGA1 C6orf62 EDN1 HHEX CCDC102B CHMP7 FARS2 DNAH8 CDC42BPA RCCD1 ETFDH PDGFA MSRA ZNF3 WNT6 ABHD1 BTN3A3 CA14 LSM14B EID1 CC2D2A CASS4 LRRFIP1 VPS33B TFB2M CYP4F3 IRGM DCUN1D4 TCAF2 PWP1 PIP4P1 SACS AQP1 HMOX2 F2R SMU1 CCDC66 TREML1 MEAF6 CACNA1E IRAK2 SLC52A3 LARGE1 DOCK6 RFWD3 SMAD6 RAB31 ACTR2 PARVA C16orf96 KCTD20 CENPU HMG20A LPGAT1 STRBP PYHIN1 CDRT15 NELFA CLEC1B RPS3A DCLRE1A EIF3G SELP PSRC1 NSFL1C C2CD4D PDIA6 GCNT4 TTC34 DENND3 BTD CYSRT1 INPP5J LXN SMC1B CYCS BLTP3B ETV7 STK4 INO80E C4BPA PFDN5 RNF41 SNTA1 PCBP3 ZNF148 ZDHHC13 FXYD7 L2HGDH TRIM52 DERA BFSP2 SWSAP1 EMB LRRK2 GREM2 SPATA18 SAPCD1 TMED9 MINDY1 FGFR1OP2 KRT74 TASOR AHNAK TMOD1 TECTA CDIP1 ARMC1 SLC2A13 ENPP3 TESMIN PSMD7 TMEM79 AMDHD1 MTA1 YWHAZ GORAB LGALS9B NR2C2 PDCD11 IL10RA SNF8 CSNK1A1L CAPN11 ZCWPW1 FNDC11 NBEAL2 LY6G5C SEPTIN1 BET1L KLHL2 NDUFA7 TRIM41 LRRC75B NOTCH4 CD164 LNX1 PXK ADSL MIF4GD GLIPR2 PPP4R3B FAM193B RNPS1 NACAD DLGAP1 CCRL2 H2BC9 DNAI7 TMPRSS3 RNFT1 MAN2C1 LTA4H CSTB IKBKB SPA17 GGA1 NOM1 HLA-DPA1 PLCD4 CCDC116 MAP3K10 ACP3 CCDC12 TMEM205 BRPF1 NOD1 SLC39A11 GPSM1 C3orf38 ATP5IF1 RWDD2B GPC2 SLC30A5 SETD6 LIMD1 ATG16L2 CYP46A1 STX6 CDA KLHL17 HEY1 XRN1 PTPN9 SGK3 LTBR CORO2B SERPINB2 SMYD4 C2CD5 KCTD13 USP47 PSMD4 GPI OVCH1 TIMCC MRPS7 FUOM JAZF1 SNUPN TNFRSF8 ANGPTL6 RAB3D TMEM135 BAK1 ZNF691 ERAP2 CNNM4 POLR1H N4BP2L1 SPG11 CCNE1 HDDC3 MYH15 SLC26A8 EAF1 ARRDC2 POLR2B BMP3 CCDC159 PPAN SMG5 NLRP12 HAS3 GPN1 CCNE2 BTBD7 RAD52 DDOST COLQ CLSTN1 IFFO2 C18orf54 GAL3ST4 COA1 BAZ1A KCTD21 PAQR6 SWI5 TXNRD3 ZCRB1 PPP4C BTN3A1 ACTG2 TRAM1 SH2D3A KCNG2 CNBP PRSS1 GNPDA2 CAND2 SH3BP1 CDO1 TNFRSF10C SPACDR PDHB KRT73 ZCCHC14 INTS13 SLC29A3 SPEN RAD51AP1 KGD4 ITGA1 SUMO3 SNW1 CNOT9 GGT1 RPS6KB1 PUF60 PUS3 PDK2 EXOG ULK4 ZZEF1 TMEM200A VIPR2 KIF5C SLC2A4RG TNFRSF10B APOBEC3A FOSL2 KRTCAP3 ZNF713 NRBP2 AP1AR SEMA6B HAUS8 R3HDM2 RRP15 TBX6 SORBS2 LINGO3 BAZ2B ALPK1 CLASP2 PILRB UIMC1 KRT72 POU2AF1 CARNMT1 SNX17 RAB29 ACTG1 CPAMD8 ADAMTS2 CAMKK2 KRABD5 MASTL IRAG2 PDGFRB ANKFY1 EPOR XKR9 AANAT SAXO6 ELP6 SPOUT1 SEMA3C TYW1 ABHD11 NRBP1 RFX7 PNPLA8 AGAP2 ZDHHC6 GLMP FBLN1 PRDM4 PPP1R35 NAXD ME3 MEIS1 GIMAP2 PEAK1 C14orf119 BDP1

Column: ijmsv22p0341s2.xlsx-Table_S12-Supplementary_table_12_Intersection_of_differentially_expressed_genes_and_SMR-identified_genes
Genes (212): C2CD4D CCDC66 NOTCH4 INO80E PAXBP1 BCL3 STX6 HLA-DPA1 GAL3ST4 PHYHD1 CDO1 TNFRSF10C YPEL3 MEIS1 CCDC159 SLC2A13 STK4 DEK GLIPR2 GDPD3 PYHIN1 DENND3 C18orf54 TRAM1 WNT6 SAPCD1 PCBP3 SCD RIBC2 SERPINB2 TMEM161B NACAD SMC1B CCDC6 TRPV1 BOP1 FXYD7 CACNA1E FARSB TMEM79 N4BP2L1 MYOF FAM227B KLHL17 VIPR2 PFDN5 CNNM4 PRSS1 ZNF148 TREML1 LXN PEAK1 RALGPS2 GPI CPAMD8 DCBLD1 SLC52A3 C16orf96 C4BPA DUSP22 CTRC RRP15 CCRL2 APOBEC2 HAS3 TMEM200A GNRH1 SLC29A3 CDIP1 GCNT4 CCNE1 ETFDH SLC14A1 GGA1 TRIM52 PCED1B ARRDC2 FOSL2 LGALS9B COLQ ZBTB17 AHNAK ERAP2 TMEM135 MMEL1 PTGDR2 ACTG1 IRAK2 PAQR6 THEM6 DNAH8 UIMC1 LRRC20 SAMD10 PPP4C GREM2 LYPD6B KLHL21 IKZF3 LAIR2 DCLRE1A C3orf38 LPGAT1 TTC34 NRBP2 SETD6 PDGFRB CPVL RAD52 VIL1 CA14 CCNE2 CC2D2A LINGO3 RNFT1 MCMBP CITED2 ERBB2 TRIM41 HMOX2 ZNF23 MYH15 CYP46A1 AMDHD1 IST1 CMTM7 MAN2C1 RNGTT RAD51AP1 PILRB BTN3A3 CYP4F3 ANGPTL6 GGCT GPSM1 ADK CDA BAZ1A VIT PLCD4 SERPINE2 SPA17 ITGA10 SORBS2 RFX7 ACTR2 DCUN1D4 ATG16L2 MASTL CSTB KCNG2 XKR9 CCR6 TMPRSS3 HECTD2 SH3BP1 PDHB SCARF1 ZNF713 EMB RFWD3 ZCWPW1 CCDC116 FUOM TNFRSF14 ETV7 POU2AF1 ABHD11 TECTA GP1BA OVCH1 TMOD1 ME3 AP1AR TNFSF10 KIF5C IKBKB PDCD11 LRRK2 ACTG2 CASS4 HHEX FAM193B OSBPL10 SNRPB PSRC1 BARD1 YWHAZ BAK1 CYCS EPOR RIMBP3C IRGM ADAMTS2 BMP3 PSMB8 GIMAP2 SNTA1 INPP5J KRT2 DLGAP1 CLSTN1 PRKAB1 F2R FBLN1 ENPP3 GSDMB PDK4 STRBP CORO2B CAND2 NR4A1

Column: ijmsv22p0341s2.xlsx-Table_S12-Unnamed_4
Genes (211): GSDMB YWHAZ CYP4F3 TMEM135 BAZ1A PPP4C SCD RAD51AP1 SNTA1 SETD6 APOBEC2 VIL1 DCLRE1A LPGAT1 FUOM CDA ACTG2 ZBTB17 SLC52A3 PDCD11 GPI CORO2B TNFRSF10C CAND2 KLHL17 EMB ERBB2 PHYHD1 YPEL3 PDK4 LRRC20 FBLN1 CCDC66 BMP3 STX6 GDPD3 MAN2C1 COLQ FAM227B TNFRSF14 TRIM41 PEAK1 OVCH1 MCMBP RNGTT CACNA1E C16orf96 PAQR6 IKZF3 TTC34 GREM2 C4BPA CPVL GCNT4 LYPD6B SLC29A3 MYOF SLC14A1 EPOR FXYD7 MEIS1 ZNF23 UIMC1 CPAMD8 TRIM52 CDIP1 STRBP RIMBP3C GGA1 IRGM ABHD11 PRKAB1 TMPRSS3 IKBKB BARD1 C3orf38 TMEM79 ITGA10 HECTD2 ZCWPW1 CASS4 GLIPR2 TMEM161B LAIR2 IRAK2 KCNG2 NRBP2 ADAMTS2 RFX7 CMTM7 ME3 PILRB SNRPB LXN CCDC116 INPP5J DCUN1D4 BCL3 FOSL2 WNT6 LINGO3 BTN3A3 OSBPL10 CITED2 F2R LRRK2 SAMD10 AHNAK SCARF1 ACTR2 CCNE2 ANGPTL6 CA14 C18orf54 SMC1B ARRDC2 XKR9 N4BP2L1 STK4 TMOD1 FARSB SPA17 THEM6 RFWD3 DUSP22 SERPINB2 RAD52 PSMB8 LGALS9B TNFSF10 CDO1 SAPCD1 TREML1 VIT PYHIN1 INO80E CCNE1 NOTCH4 SH3BP1 CCR6 ETV7 GAL3ST4 FAM193B ERAP2 TECTA ACTG1 SLC2A13 VIPR2 PCED1B NACAD GNRH1 ZNF148 RALGPS2 HMOX2 DENND3 KIF5C CCDC159 CSTB MMEL1 PAXBP1 CLSTN1 ENPP3 AP1AR CNNM4 PCBP3 GIMAP2 PDHB CCDC6 MYH15 POU2AF1 PDGFRB PTGDR2 GP1BA KLHL21 KRT2 DLGAP1 PSRC1 TRAM1 PRSS1 CC2D2A GGCT ADK ETFDH PFDN5 MASTL PLCD4 CCRL2 DCBLD1 ZNF713 TMEM200A DNAH8 HHEX SERPINE2 C2CD4D HLA-DPA1 GPSM1 TRPV1 ATG16L2 CYCS SORBS2 RRP15 BAK1 RIBC2 DEK HAS3 NR4A1 IST1 RNFT1 AMDHD1 CYP46A1 CTRC

Column: ijmsv22p0341s2.xlsx-Table_S13-Supplementary_table_13_Genes_with_PP_H4_0_5_following_colocalization_analysis; ijmsv22p0341s2.xlsx-Table_S13-Unnamed_4
Genes (8): PDCD11 SCARF1 PILRB GPSM1 AP1AR ZCWPW1 CCR6 SAPCD1
